Gene lists read by software from the paper's tables and supplementary files (Rummagene). Names were converted to human gene symbols, whatever the organism studied; row order is not kept.

Genes (15): AFF3, BAD, CCR5, CTLA4, CTSB, CTSH, GLIS3, GPX7, GSTT1, IL10, IL27, IL7R, INS, SNX19, WFS1
Column: fimmu-16-1664255.nxml-Table_2-Gene_region

Paper: PMC12604983
